Source: Rummagene, which extracts columns of genes from supplementary tables. Genes are given as human symbols even where the study used another organism, and not in the table's order.

Genes (14): TNFRSF14, BCL2, ATM, SOCS1, B2M, DICER1, CARD11, EZH2, CREBBP, MYC, TBL1XR1, CIITA, TNFAIP3, GNA13
Column: main.nxml--Characteristic

Paper: PMC10698538
